Paper: PMC7452193
Gene lists read by software from the paper's tables and supplementary files (Rummagene). Names were converted to human gene symbols, whatever the organism studied; row order is not kept.

Column: main.nxml--Lymph_Node_Hepatocytes
Caption: genes with the highest integration frequency in both groups of cells are presented in **Table 1**  Genes with Most Frequent Lentiviral (LV)-Fah IntegrationTopGenesMIR9799NDUFV2IFRD1SUCLG1CENPPGPX2CTDSP2RAB28QKIGSTO1ENY2PRMT6C1QTNF3RGS5MTRF1SNCAIPCTSVFAH
Genes (17): ACVR2A, ADAMTS1, BEX1, BMP5, CLDN22, FAH, GLRX2, HSD17B3, IDO1, IFRD1, KCNJ2, LNPK, MTRF1, NDUFV2, PDCD10, SLC9A2, SUCLG1

Column: main.nxml--Unnamed_5
Genes (17): C1QTNF3, CENPP, CTDSP2, CTSV, ENY2, FAH, GPX2, GSTO1, IFRD1, MTRF1, NDUFV2, PRMT6, QKI, RAB28, RGS5, SNCAIP, SUCLG1
